Source: Rummagene, which extracts columns of genes from supplementary tables. Genes are given as human symbols even where the study used another organism, and not in the table's order.

Genes (28): ACACA ADSS1 AGL AMT B3GAT1 CHST4 COMT CPT1B CYP1A2 CYP4F3 EIF5A ENO3 ENTPD6 ETNK1 EXT2 GBE1 GPD2 GSTO2 IMPA2 LPIN3 OGDH PLCB1 PMM1 PSPH PYCR3 RDH16 TXNRD2 UROS
Column: pone.0159990.s002.xls-Sheet0-Unnamed_4
Caption: analyzed with a set of genes with FC > 1.5 and p < 0.05 (**S2 Table**)  Pathway analysis of genes upregulated by NT-PGC-1α in brown adipocytes.Ingenuity pathway analysis was performed on genes upregulated by NT-PGC-1α (FC > 1.5 and p < 0.05).(XLS)  Click here for additional data file

Paper: PMC4959749
